Paper: PMC5915093
Gene lists read by software from the paper's tables and supplementary files (Rummagene). Names were converted to human gene symbols, whatever the organism studied; row order is not kept.

Column: oncotarget-09-18559.nxml--Unnamed_0
Caption: were selected as healthy volunteers. The results of AlphaLISA showed that the levels of TPI**1**  Receiver operating curve (ROC) analysis of auto-antibodies examined in the sera of gastrointestinal cancersAreaHOOK2BAMBIPRDX4AKR1C3PUF60HS3ST1TUBA1BTPI1DCAF15TACSTD2PDE4DIPECSA1ECSA2CCNL2
Genes (12): PDE4DIP, PRDX4, HS3ST1, TUBA1B, BAMBI, DCAF15, CCNL2, TACSTD2, PUF60, TPI1, AKR1C3, HOOK2
